Paper: PMC9563378
Gene lists read by software from the paper's tables and supplementary files (Rummagene). Names were converted to human gene symbols, whatever the organism studied; row order is not kept.

Column: Table_1.xlsx-Table_S1-Table_S1_Primer_sequences_of_the_targets_used_in_real-time_PCR
Caption: age of the patients included in the GSE47460 and GSE1122 datasets were shown in **Supplementary Table 1**  Click here for additional data file
Genes (7): MRC1, SERPINA3, CEACAM8, GAPDH, IL1R2, PTX3, MS4A2
